Paper: PMC12817599
Source: Rummagene, which extracts columns of genes from supplementary tables. Genes are given as human symbols even where the study used another organism, and not in the table's order.

Column: 12935_2025_Article_4095.nxml-Table_1-Name
Genes (6): FUS GAPDH KHDRBS3 LAMA1 PPP1R12B VTN
